Paper: PMC6354741
Gene lists read by software from the paper's tables and supplementary files (Rummagene). Names were converted to human gene symbols, whatever the organism studied; row order is not kept.

Column: mmc2.xlsx-List_of_proteins_identified-Unnamed_4
Caption: Supplementary material
Genes (56): ABCG2 ALDOA AZGP1 AZU1 B2M CAP1 CD14 CD81 CDH1 CHI3L1 CHID1 CREG1 CRISP3 CRISPLD2 CSN2 CST3 CTSB CTSC DNAJB9 ENO1 ENPP3 FABP3 FASN FGG FN1 FOLR1 GANAB GGT1 GP2 H2AJ HHIPL2 HP LBP LCN2 LCP1 LPL LPO LTF MFGE8 MIF MUC1 NPC2 NUCB1 NUCB2 OLFM4 PAEP PIGR PSAP PTGDS QSOX1 SERPINA3 SERPINB1 SIL1 SLC34A2 TIMP3 XDH
